Gene lists read by software from the paper's tables and supplementary files (Rummagene). Names were converted to human gene symbols, whatever the organism studied; row order is not kept.

Genes (147): ASH1L ASXL1 BAP1 BMI1 BRMS1 CBX1 CBX2 CBX3 CBX4 CBX5 CBX6 CBX7 CBX8 CREBBP DNMT1 DNMT3A DNMT3B DOT1L EED EHMT1 EHMT2 EP300 EZH1 EZH2 HDAC1 HDAC10 HDAC11 HDAC2 HDAC3 HDAC4 HDAC5 HDAC6 HDAC7 HDAC8 HDAC9 JARID2 JMJD1C JMJD4 JMJD6 JMJD7 JMJD7-PLA2G4B JMJD8 KANSL1 KAT14 KAT2A KAT2B KAT5 KAT6A KAT6B KAT7 KAT8 KDM1A KDM1B KDM2A KDM2B KDM3A KDM3B KDM4A KDM4B KDM4C KDM4D KDM4E KDM5A KDM5B KDM5C KDM5D KDM6A KDM6B KDM7A KDM8 KMT2A KMT2B KMT2C KMT2D KMT2E KMT5A KMT5B KMT5C MAD1L1 MAPKAP1 MBD1 MBD2 MBD3 MBD4 MBD5 MBD6 MECP2 MTF2 NCOR2 NSD1 OGT PCGF2 PCGF3 PCGF5 PCYOX1 PHC1 PHC2 PHC3 PHF19 PHF8 PRDM2 PRMT1 PRMT2 PRMT3 PRMT5 PRMT6 PRMT7 PRMT8 PRMT9 RBBP4 RING1 RNF168 RNF20 RNF24 RNF31 RNF32 RNF34 RNF38 RNF39 RNF40 RYBP SCMH1 SETBP1 SETD1A SETD1B SETD2 SETD3 SETD4 SETD5 SETD6 SETD7 SETD9 SETDB1 SETDB2 SFMBT1 SIRT1 SIRT2 SIRT3 SIRT4 SIRT5 SIRT6 SIRT7 SMYD3 TET1 TET2 TET3 UHRF1
Column: Table_5.XLSX---Unnamed_1
Caption: and SCCs (p < 1 × 10–7 in either ADCs or SCCs (also see **Supplementary Table S5**)  Click here for additional data file

Genes (44): ABCB4 AMTN AQP8 BARX1 BHLHA15 BPIFA2 BTNL8 CALCB CARD14 CASKIN1 CGA CHGB CHRNA5 CNFN CNGA3 COX7A1 DSP ECEL1 EYS FGF19 FHL1 GAS6 GPT2 H2BC15 H2BC17 H3C12 H4C8 HMGB3 LARGE2 MMP11 OBP2A PLA2G2F POLB RCOR2 SCN4A SLC39A5 SMCO3 SMKR1 SOHLH2 SPINK4 STPG3 TBX15 WASF1 WDCP
Column: Table_2.XLSX-MARKERS-ADC_markers_specific_for_either_SETDB1-high_or_-low_samples; Table_2.XLSX-MARKERS-Unnamed_13
Caption: SNORD17, SPINK4, OBP2A, BPIFA2, CHGB, and SMKR1, are representatively shown in Figure 1E (see **Supplementary Table S2**)  Click here for additional data file

Genes (6): CHGB CHRNA5 GAPDH HMGB3 LARGE2 SETDB1
Column: Table_1.XLSX-Sheet1-Primer_information
Caption: (QuantStudio3 Real−Time PCR system, ABI) with the specific primer sets for individual target genes (**Supplementary Table S1**)  Click here for additional data file

Genes (31): ASH1L ASXL1 CBX1 CBX2 CBX5 DNMT3A DNMT3B EHMT1 EHMT2 EZH1 HR KANSL1 KAT2A KAT6B KAT7 KDM2B KDM3B KDM5B KDM6B KMT2B KMT2D KMT5B PHF8 RNF20 RNF38 SETD1A SETD1B SETD5 SETD6 SETDB1 TET3
Column: fgene-11-573515.nxml--Gene_ID
Caption: participate in the modification of nucleosomes (Park et al., 2017; Min et al., 2018). **Table 2**  The mean expression levels of differentially expressed epidriver genes in either of ADCs or SCCsSETDB1DNMT3AEHMT2KDM5BASH1LKMT5BKMT2DCBX2SETD6TET3DNMT3BSETD5ASXL1EHMT1HRPHF8KAT7SETD1BKAT2AKMT2BPRMT5-AS1KDM6BKAT6BSETD1AKDM3BCBX5KDM2BKANSL1EZH1CBX1RNF20RNF38

Paper: PMC7738479
